Paper: PMC2634728
Source: Rummagene, which extracts columns of genes from supplementary tables. Genes are given as human symbols even where the study used another organism, and not in the table's order.

Column: 6604844x1.doc-0-Antigen
Caption: Click here for additional data file
Genes (5): CA9 EGLN3 EGLN2 HIF1AN EGLN1
